Paper: PMC11157766
Gene lists read by software from the paper's tables and supplementary files (Rummagene). Names were converted to human gene symbols, whatever the organism studied; row order is not kept.

Column: 12885_2024_12472_MOESM2_ESM.xlsx-Table_S2-Supplementary_Table_2_Differential_expressed_genes_between_MoMac_and_TAMs
Genes (587): MYL6 FABP4 RAP1B SLAMF8 RNASE1 DDX21 LAMP1 RPL41 TIMP1 MPEG1 MIF LGALS3 RHEB HLA-F ICAM2 ARHGAP18 LGMN MRPL14 TSC22D1 CLU AGXT CDH5 GSTA1 RPS27A TRIM14 HSPD1 CD44 PPP1R16A CPM CXCL12 MMP12 ATF3 EEF1G COXFA4L2 TF ISG20 CES1 CST3 ABRACL ALCAM TUBB RAB5C SLC16A3 SCPEP1 TTR ANAPC11 KDELR2 NACA2 LCP1 CTSL SLC2A1 RPS11 GPR34 A2M TRMT112 TUBA1B ZNF267 PRDX2 C1orf162 ATOX1 CLIC2 LGALS8 NKG7 DNAJB1 GATM PPIB PDAP1 CFB VAT1 S100A8 MARCKS ACTA2 MS4A7 PHPT1 CD55 LGALS1 GPR183 KLRB1 NRP2 CD226 GYPC SDC4 CSF3R BCAP31 TSPO BNIP3 HSPA8 PTGR1 CFHR1 LIMD2 MGAT4A TSPAN4 GAS6 C9orf72 PPP2R5C ZEB2 HSPA1A TUBA1C DNASE1L3 SPINK1 HNRNPA2B1 ADAMDEC1 SLC9A9 TREM2 MYDGF EGFL7 C6orf62 CALM3 APOA1 PHLDA2 SERPINA1 RPS16 MBNL1 DOCK5 HEXB RPL26 PLAU MMP14 NINJ1 HNRNPA1L2 NDUFB8 DNAJB4 RXRA MRPL13 IL32 NDUFB7 MZT2B PRDX1 SLAMF9 TMED2 KRT8 MDK IDH1 RGS18 MT-ND4L CD163 FKBP4 TMEM176B CTTN IFITM1 SARAF WSB1 HAMP IFI30 DDX17 NBEAL1 HES4 UQCRQ ACP5 IFIT1 SERPINC1 PLIN2 ITLN1 IFI27 RPL17 NAMPT CD40 CD5L RPS12 AKIRIN2 GPX4 CFP CYB5A FCGR2A P4HB PDCD5 CTSH PRRG4 PON2 SLC44A2 SOD2 PSAP KCNJ2 PRKAR1A SERPINF1 OSBPL11 OTOA TPM4 PSMB5 CD59 RPS17 ALDOA STOML2 FN1 MRPL41 DNAJB6 CXCL1 ERO1A GCHFR FAH TRIM22 CTSD AXL HCLS1 RPL13A SERF2 ZFP36 APOB HLA-E RPS13 ITGB2 CALR MT2A TXN BANF1 DCXR LPAR6 LAMTOR2 CD24 PDE4B RGS5 PRKCB UBD VTN CHCHD6 AGT NEDD8 TCEAL9 PPDPF MANF CD302 ATP6V1F RPS4X GDF15 PFN1 GAPDH NME1 FGL1 SLC16A10 SLC38A6 PLEKHO1 MYD88 VCAM1 NDUFB9 GC CUTA PDXK HSP90AA1 SPP1 LDHA GSN TIMP3 ATP5IF1 CTSZ UBB RPS6 IRF4 CD99 ANXA2 DNAJA4 GCH1 TPD52L2 RIPOR2 ALB ATP2B1 CR1 TCF7L2 RPS15A FCN3 SLC2A5 HEXA TPP1 RND3 MYO9A SQSTM1 IL1RN PKM AKR1B10 BAG3 MTPN FABP5 CYTIP HSPA1B AKR1C1 GLMP SOD1 CYC1 KLF10 SCAMP2 PMP22 RAB13 CYP27A1 DUSP23 CAVIN2 GABARAP DEFB1 RGS10 CYBA GM2A APOH CCL18 HSPB1 JUN CCT3 AHSG GZMB TNFAIP8 VMO1 TMED9 RPL39 CXCL9 SLC1A3 IFITM2 IFIT2 RAB7A LRPAP1 LITAF LMNA AKR1A1 TLE4 CFD RPS23 MCL1 ITIH2 PSMD4 RGL1 AKR1C3 FCGR2B SRSF5 PLTP BASP1 ABHD12 KRT18 GPR65 MMP9 HINT1 SIRPA TMEM14A SDSL CXCR4 AKR1C2 DPYSL2 GALM CYP2D6 COXFA4L3 NDST3 SAMSN1 AP2M1 TPI1 IGFBP7 RGCC CD9 UGT2B4 GGH PYGL S100A11 PRAP1 LPCAT2 SERPINH1 RPL21 COX6B1 SERPINA6 SDF2L1 CD63 PTMS PPP1R15A NDUFB2 PHB1 APOM PLXND1 SH3BGRL3 NNMT SMIM30 GZMK DDT DAB2 RPL34 ASPH SAT1 SAMHD1 PLD3 EVI2B MT-ATP6 LAIR1 MRPL12 PHLDA1 S100A10 MAT2A PTGES3 SUCNR1 BCAT1 MT1G MAP3K8 CALD1 CLEC9A FGL2 BEX3 SELENOW RBP4 RPS24 MS4A6A MRPL51 CCDC167 RPS3A PEBP1 UBE2J1 EPB41L2 CCL13 CLEC7A COX5B KNG1 PLAC8 CHCHD10 GSTO1 CDK2AP1 VKORC1 ZNF90 FOS CPVL RPL32 GABARAPL1 CISD3 SLC12A5 SPARC SDS CETP IL4I1 CAPG UQCC5 FKBP2 NQO1 ALOX5AP TNFSF10 MARCO SELENOM IL18BP TFPI P2RY13 DYNLL1 PDCD4 APOE RPL36A HSPH1 H3-3A HSPA5 GPX3 ENO1 NAP1L1 PCBD1 CCL3L3 LGALS4 CST7 TIMD4 LMAN2 ZFAND2A PSMB3 CREM TMEM176A EEF1A1 IGF1 HMGB2 UBC CYBB LYVE1 PRNP ELF1 UBE2V2 NECTIN2 GPNMB HCST FPR2 TXNIP CTSA CD68 HNRNPH1 SLC7A7 SFT2D2 PRCP ATP1B3 HSP90AB1 BSG RPL9 AHSA1 HSPE1 RPL28 SLC18B1 MGST3 NCF4 ATP5PF F2 EIF4EBP1 RASGRP3 CAPZB VDAC1 EPHX1 RPS29 PLPP3 MT-ND3 FPR1 PFKFB3 PAGE5 ID1 ODAD3 DDX5 STOM DNPH1 IFT74 AREG RPL10A GLUL RPS8 DBI CSTB SDCBP SLCO2B1 POU2F2 CHI3L1 APOA2 TMEM123 APLP2 MGLL PABPC1 PLA2G7 P2RX4 BBLN RPL23 TMSB4X CBR1 AMBP APOC2 IFI44L SCIMP RPL23A AKNA CP TNFSF12 BOLA3 CLEC12A GPC3 MPC2 RPL10 GPX2 LILRA5 ABL2 ANG CCDC107 RARRES2 APOC1 ANGPTL4 F13A1 SDC2 SRGN LST1 APOBEC3A C1orf54 GALK1 NPL ROMO1 SDC3 DDX3X LGALS3BP RPS27 RNF149 STAB1 ATP5MC1 CALHM6 COTL1 HSPA6 CTSS COLEC12 RPL6 FCER1G MPST STK17B CACYBP HIPK2 GADD45G TM4SF4 WBP2 SERPIND1 ADGRE1 NUPR1 AKR1C4 MGST1 RARRES1 RB1 STK4 DUSP1 TMT1A PRDX5 S100A12 STMN1 SPN ALDH2 PAPSS1 WDR75 GAMT

Column: 12885_2024_12472_MOESM2_ESM.xlsx-Table_S4-Supplementary_Table_4_Signature_genes_of_M1_and_M2
Genes (23): IL1A HLA-DQB1 CCR7 CD86 IRF5 IRF1 HLA-DPB1 IDO1 KYNU CXCL10 HLA-DRB1 CXCL9 CCL5 IL23R IL1B IL12RB1 FCGR1A CXCL11 TNF CD40 IL6 NOS2 CD80

Column: 12885_2024_12472_MOESM2_ESM.xlsx-Table_S4-Unnamed_1
Genes (24): MRC1 CCL4 CCL17 CCL24 VEGFA IL1RN FCER2 CD274 ARG2 CCL20 CCL13 ARG1 CSF1R CCL18 IL10 IL4R IL1R2 CCL22 MARCO LYVE1 PDCD1LG2 FCGR2A CD163 CD200R1

Column: 12885_2024_12472_MOESM2_ESM.xlsx-Table_S5-Supplementary_Table_5_Top30_genes_of_4_programs_in_TAMs
Genes (30): TOP2A BIRC5 NUSAP1 RPS18 HMGB2 H4C3 HMGN2 PFN1 MKI67 GAPDH H2AZ2 RPL10A PTTG1 PCLAF HMGB1 TK1 RPL4 CENPF TYMS RPS3 RPS2 LSP1 CFL1 RPLP0 NCOR2 RPSA CORO1A H2AZ1 TUBB RPL8

Column: 12885_2024_12472_MOESM2_ESM.xlsx-Table_S5-Unnamed_1
Genes (26): GC TDO2 GAST APOC2 SPINK1 CFB CFHR2 APOA2 FXYD3 FGB WFDC2 ALB FGG RARRES2 VTN APOE TFF2 CRP SERPINA1 FGL1 TFF1 CRISP3 SLPI ORM1 RAB25 CFHR1

Column: 12885_2024_12472_MOESM2_ESM.xlsx-Table_S5-Unnamed_2
Genes (30): TNFAIP2 LCP1 APOBEC3A LAP3 IL1B FCN1 STEAP4 TYMP IDO1 GBP2 IER3 XAF1 TNFSF10 GBP1 SAMD9L GBP5 CALHM6 PTPRC SAMHD1 WARS1 METRNL CYBB GBP4 S100A9 MYOF SOD2 PLEK SLAMF7 PARP14 IRF1

Column: 12885_2024_12472_MOESM2_ESM.xlsx-Table_S5-Unnamed_3
Genes (30): ASAH1 CTSZ A2M MS4A4A ITM2B CD163 CD63 PLD3 PLA2G7 FOLR2 MS4A7 CTSD C1QB FUCA1 CD68 LGMN PSAP C1QA C1QC CD81 SLC40A1 PLTP SELENOP CREG1 FCGRT LIPA GPNMB CTSC CTSB GRN
